Paper: PMC7648846
Gene lists read by software from the paper's tables and supplementary files (Rummagene). Names were converted to human gene symbols, whatever the organism studied; row order is not kept.

Column: 41419_2020_Article_3171.nxml--Unnamed_0
Caption: As miR-**1**  Multivariate analysis adjusted for TET histotypes showing the prognostic value of the mRNAs positively correlated to linc00174 in combination or not with LINC00174 and miR-145-5p expressionmRNAsUBAC1SCD5CCDC30FEM1BSYBU
Genes (5): CCDC30 FEM1B SCD5 SYBU UBAC1
